Paper: PMC4726396 (part 1 of 2)
Gene lists read by software from the paper's tables and supplementary files (Rummagene). Names were converted to human gene symbols, whatever the organism studied; row order is not kept.

Column: srep19787-s9.xls-Sheet1-Table_S10_List_of_single_ortholog_copy_genes_used_in_phylogenetic_analysis
Caption: Supplementary Table S10
Genes (20): UBC LMTK1 TMPRSS4 RPS9 PRDM16 CLEC4F F12 HUNK ZBTB34 ULK1 ST14 ESYT3 SRSF12 CHSY1 TYRO3 GAPDH LAMC3 GPR151 RPS18 ACTB

Column: srep19787-s4.xls-Table_S5a-Table_S5a_Breed-specific-nsSNP_containing_genes_in_RAN; srep19787-s4.xls-Table_S5c-Unnamed_6
Caption: Supplementary Table S5
Genes (1271): B3GNT6 PSAPL1 CCDC71 RNF183 GSDMB NCAN PMPCB TCN1 HPRT1 ARHGEF4 HTR5A LAMB2 ITM2C HIF1AN XPNPEP1 MAGEB4 SEMA4A CALN1 NDUFA10 TBC1D22A PPP1R3F CD96 ALLC ELMO3 DUOX1 PRMT3 CEACAM1 COL6A1 TTC21B TFAP2C TMEM98 RSPH3 TTBK2 RNPC3 ZNF165 F7 AEBP2 RUSC2 IL1R2 WRN GPATCH4 FOXRED1 PIK3R4 HEATR4 TNNI3K WDR45B GALNT15 ABCA9 DSC2 GAL3ST4 DALRD3 JAK1 GIMAP4 CCT6B SELPLG TEX10 ZNFX1 MRPL37 CDH9 ANXA11 TMCO5A CNR2 NDRG1 SUSD2 SH3RF2 IFT80 IL31RA HSDL2 PMEL ACACB PEX1 TMEM161B LRRIQ1 ESS2 ZNF226 BUB1B GTF2E2 CDC45 LRRC47 BARD1 SIL1 ITGBL1 BSCL2 IPO8 ARMC9 MDM4 TLR2 DIAPH3 CLSTN3 BHLHE41 SPTY2D1 TOPAZ1 SCRN1 MAP3K11 TNFRSF21 TAP2 AFAP1L1 LIPA ADAMTS19 SLF2 TOB1 LMNB2 CDH3 IL4R TMEM33 PPARGC1A NUP42 SPMIP8 ZNF200 CLN8 DELE1 DTYMK SETDB1 COMMD2 TBC1D17 ABHD14B TUBA8 MRPS18B PDCD11 GPAT2 CNNM1 GPRIN2 RAP1GAP GSX2 EVC BCL6 FIG4 DDRGK1 RDH16 MBP KRT75 ADPRM DNTTIP2 ZP4 SMN1 METTL13 PADI2 TXLNB UNC13C XIRP1 MTFR2 SYTL4 NOTCH4 NMT1 MRPL10 APOBEC2 WDFY4 ZNF345 TBCD TRPS1 PLEKHO1 CERS4 OXLD1 NCF4 CD99 USHBP1 HEXD UCN2 SPAG17 NHLRC2 GIMAP5 NUDT7 F2R ASNSD1 ANXA6 REEP3 GPR62 LVRN BORA CD151 MBTPS1 PYROXD1 ADCY7 TFEC SERPINE1 DHX32 MSRA PLAC8L1 ARHGEF10L GRM7 TTPAL ADGRF4 MAP4K2 PABIR1 TRIM29 SEC31B PDC TOPBP1 ZFYVE16 FGF5 IFT88 HSF4 DMP1 SHQ1 TFIP11 SETMAR TYW1 PHYHIPL CEP162 NEIL1 TBATA CLRN2 PPM1K SLCO1A2 CMKLR1 UNC80 PLCE1 PCSK1 GSTA3 YTHDC2 REN NOS1AP SALL4 IL22RA1 ASB2 CDK2 DECR1 PRIMPOL KIF2B CHL1 NDST1 VCAM1 CALHM2 SPSB2 RETREG1 DLK2 FIZ1 USP44 GNL2 TVP23B HRG ENOPH1 TUFT1 MAPK8IP2 SHD PTGS1 SGPL1 ENTPD4 ETFDH PLOD1 MOCS3 RASGEF1B JAM2 HSPA14 CTNNA1 ARHGAP31 VPS45 GDA PDGFRL PGAP3 NDST2 MAVS FGF14 BAG1 RPF1 UBXN4 ACCS ZC3H8 GBP5 USP33 TMEM117 RPTOR RGS2 P2RY2 LASP1 NARS1 CYP4F2 TF SLX9 SLCO4A1 THAP9 DAB2IP ABCA4 SPAG5 FOXN3 WDR89 ZMIZ2 AMBRA1 AHDC1 SDR16C5 PUM3 LGALS4 TM7SF3 SLC52A3 ALS2CL CDC25B TNFRSF18 DZIP1 CDH15 SMG9 RGSL1 DTWD1 AKAP6 CDHR4 RNF180 SIRT1 ESPL1 RNF43 ABL2 MAD1L1 GATA1 GPR179 SPX GNLY FYRD1 ZMYM1 LIPM CINP CCDC77 TARS3 FCGR2B MRPL45 EMID1 PATL1 BABAM2 SLC2A12 SACK1B UTP25 URAD APMAP IRX6 PLSCR1 DNAH7 POMT2 FGD3 BCDIN3D RIN1 NAALADL1 UPK1A MTNR1B MRPL13 LMBRD2 CGN CD320 AGK ATF4 HSPA12B DLEC1 DYRK1B INTS1 C3 PCDHGB4 IFI30 NADSYN1 TDG ALG1 ZNF408 DAXX DNAJC22 FAM149B1 STK38L PCDH10 SDAD1 CYP26A1 CRIP3 TRIM10 MATN1 SERPINA10 ADAMTS14 RAB3D GSTCD TTLL4 GNAS C1GALT1 SLC27A4 MAP1B EBPL ZNF583 RAD51D GPR156 FRY CDCA8 HCN1 ALKBH5 RCBTB2 NCR3 PIK3C2G DBT ETV1 TMEM168 LNX2 PIDD1 FHL5 LARP7 IFI27 AAR2 USP28 NGLY1 LGI4 SLC1A6 TAB1 CSPG4 PHF11 NELL2 ADAM9 GUCY2F F5 PPP1R13L EID1 KLHL41 JUP PAEP ANPEP LGSN TTC29 KRT32 EME1 ZNF438 IBSP EVI2B CAMSAP1 APEH INMT APBB1IP DPYS FAAP20 FSCB KRT36 EGR4 CEP57 GALNT13 FOXN1 ZKSCAN5 UPK3BL1 TGM3 LRRK1 NFE2 ATAT1 GPA33 URB2 KCNU1 SMO TTC27 AQP9 KRT72 FSD2 GALNT5 GALNTL6 KRT15 SH3BP5 NPHS1 KRT24 MDN1 BUD23 CYP4A11 KATNAL2 TKFC PLOD3 AGER FBP2 RIPOR2 NOL9 HELB POLR1D SHE DNAAF1 WIPF1 MICALL2 OTP ILDR2 NFYA PCYT1A TAS2R1 OCSTAMP A2M EML6 TUBGCP3 UIMC1 SMTN TG SAXO1 YEATS2 LGALS3BP USP5 PCDHGA2 CDH17 VCAN TBX2 ADCY6 GPR52 BRD7 GON4L IRF7 UBE2Q2 DRC12 FOXN4 PEX26 ITIH4 TRNT1 ATP6V1H ZBTB49 TADA1 ENPP3 LHX3 FBXO17 CHAF1B DCST1 DRC9 DND1 WDR46 PBXIP1 SLC18A2 CD300LB POLR2A OTUD7A CSF2RB NUP188 NAV3 AVPR1A ABCC6 TEX26 ERICH5 MEP1B PINK1 PANK4 PRODH2 TRAP1 NODAL TNC UBR4 CLDND2 XPR1 CISH ENTPD8 CD163L1 SLC71A2 FADS6 P4HTM POLR1A GDF2 GPD1 DMRTA1 SNAPC1 MEPCE ZNF75A RBPJL KRT4 GPR19 PDE5A PDIA2 MINDY4 LAT2 CRYGA CXCL2 IFNL1 SPACA7 COX7A1 DDX59 KLHL11 ELP3 CCDC91 ABCA3 RUNDC3A CHST8 ECE2 MIS18A CAMKV VPS52 HIP1 CD101 SMARCD1 SLC1A7 ORC4 CLUL1 OVGP1 IFNB1 APOBEC3B HTRA4 SFMBT2 PPP1R18 COG3 LAMB3 CCNL1 KRT85 SLC16A7 EXT2 ATP8B3 ABCA1 USH2A COL5A3 CALHM6 CES4A RECQL5 SYTL2 EYA2 GAK APOA4 CNTNAP3 IGSF8 PLXNC1 POLE4 NENF ANGPTL6 RTF1 NMBR PKNOX2 MZF1 NCAPD2 PTPRQ SLC44A5 ZNF804B CDKN1A VGLL4 NWD1 ENDOU SENP1 UBA7 ZNF287 METTL3 LCT PAK2 ADGRG5 RRP36 ZNF263 EFHC1 CUBN HTR3C LEMD3 MOV10 LBP KCNH3 COL17A1 FAM234A MRPL1 CAPN1 RHAG DHX8 ALAS1 SKIL TGDS PCK2 S100A5 PLEKHH3 SCN9A INTU TBC1D21 INKA1 ADCK1 ZSCAN16 TPK1 SLC27A6 CD180 SEC24C ITIH3 AMDHD1 CCDC175 REST LYST ZNF891 KRT73 CCT3 SAMD14 SAG MUS81 KNTC1 RDH8 N4BP1 FUS TRIM15 THEM5 KNG1 TOR1A SEC23IP UBD KIF24 ZSCAN26 INVS NAA25 PTX3 KIRREL3 KRTAP10-2 IL22 CHST7 CRH LOXL3 CHST14 ADAM12 THNSL2 SH3BP2 SMC4 FGF2 ITPKC SYMPK PREP MNMIP1 PTPRR CRB1 TNRC6B OSBPL2 PEX6 CD1A TCAF2 RNF123 GBGT1 ELK3 SLC38A4 RPF2 HFM1 TAAR2 EPAS1 NCAPG GPR65 MTMR7 RGR H2BC21 FZD3 DDX27 MMP9 SCOC MRGPRF ABCC5 TAPBP RASEF TTC3 SHPK DIP2B POLR1B IFT27 TM9SF1 CLHC1 MED25 PROM1 SLC30A2 TMEM61 FAM163B GRK7 GCNT3 CCDC116 UBR5 KRT81 EYA3 ITGB7 ST6GALNAC4 DNASE2B PNPT1 DCXR PFKP APBB1 TMEM114 CAPN5 MLPH MRC2 EXTL1 SCO1 HEXB SPINK5 SLC22A10 CDHR5 HACL1 RNMT NMU RTN4 BEGAIN TMEM41B C8A OR4D5 POPDC2 ASPM HPS3 MAN2A2 TBCCD1 FN3K GH1 IKBKE ZNF677 CEP290 KYNU SERPINB4 GLT6D1 VARS2 ZMPSTE24 SNW1 STK40 CIMAP1C ADAMTS5 CSF1 KDM5C NKG7 AP3B1 PANX3 PCYOX1 ZNF135 IST1 TRIM34 RIPK1 SEMA3C SLC2A10 ZNF75D PLSCR4 GIMAP7 KRT82 ALPK2 CALR RRP8 ST14 SERPINE3 ACOX1 CCDC137 IL20RA ZNF621 C6 ZNF513 PLSCR5 TRIM36 PLEKHD1 FKBP5 GTF3C1 ZNF750 NRDC NR1H4 PC INPP4A ATP9B SLC22A4 UBL4B RAB20 LRRD1 RTTN SI ARHGAP20 IBA57 MBD4 VWF SETD1A ENTPD2 FBXL8 SLC35B4 MTR NOD2 CPPED1 GNPTAB UQCRC1 CD7 ZNF638 DARS1 ACOT8 NOP2 DDX3X DAP3 SLC25A31 GPLD1 XCR1 VAPA MACF1 UBE3D ERI2 OSM ASB3 RARS1 HRC MRPL23 CRELD2 PDIA4 TYW3 LEP ITGB1 CD200R1L OIP5 GPR158 SLC47A2 MINDY2 WDR33 SHCBP1L LGALS8 GRIN3A SLAMF1 DMGDH ITIH5 GABRR3 LEPROT DYSF IRGQ MTRF1 PES1 UTP18 CADPS2 KRT80 TTF1 KCNJ14 OPN4 ARPC3 CFAP43 IAPP MTMR10 ASIC3 THOC1 DOHH CTSA GGA3 EXOC3L1 IL4I1 CNTN1 TMEM79 URB1 NOX5 WDR24 CBX6 MRPS35 ALDH3A2 FKBPL ZDHHC19 DENND10 ADAT1 ZNF335 CPSF2 PRKN SLC26A7 N4BP3 FGD2 GRM8 DNAH3 SGCD PAK5 ZSWIM1 CYTIP ATIC ROBO4 NOL8 LARP4B PTPRB CD1E KCNA5 D2HGDH TGS1 ASB15 FMO2 GADL1 SLC19A3 SLA RNASE3 KCNH1 DHX34 CYP3A4 NHSL1 TLR9 AMIGO2 ZMYM6 EML3 ZNF582 ZNF280B COQ10A TAS2R42 PDE8A ZNF644 MAP4K3 CES5A EBI3 ARMC2 TREM2 NALF1 DEPTOR CD46 CSRNP3 SPAG4 COQ4 RIC3 IRAG1 PRKCI FUT5 NBN RBM20 TSPYL4 TMSB4X BAHD1 C4A THUMPD2 ORC6 MMRN1 RAB11FIP5 SUCLG2 PDE6A SLC20A2 EPN3 CPS1 PHYKPL CATSPERT RPL29 GLYAT SGCB CIDEC PRKAR2B ZIC2 ALDH16A1 ZNF227 APOBEC3A SEC14L4 TGM2 COX10 GUSB HMCN1 PRKDC USP6NL POLRMT ZMYM5 JAML SLIT2 SRSF4 GZMB TMEM184A RPH3A EIF4EBP3 MEPE PATJ STAB2 TRIM17 PLA2R1 TRAFD1 SYNE2 CPN2 AHR APLP1 GBX2 NRDE2 CAAP1 SGO1 CEP20 OGFOD1 THUMPD3 BSPRY RMDN2 RGS3 KCNB2 PDSS1 FOXJ2 ALDH1L1 MROH7 ZCCHC13 CACNB1 ZNF524 EGFLAM F12 TBC1D31 PHRF1 HASPIN CCDC97 PBX4 CYP2B6 LRRC17 POLE SYCP3 PLXDC2 TTC4 ENPP1 ATM COG2 FASTKD2 PTGIS ALDH1L2 FOCAD STARD13 CA5A IYD RBM43 CALHM4 RRP12 ALDH8A1 E2F4 HERC4 CARMIL1 RBAK SYBU SFTPD CHDH SHROOM3 ZNF451 GEN1 HDHD3 NLRC4 TARP PILRA ATXN10 USP45 ENPP5 SLC41A1 MTF1 DYNC1H1 OTUD4 ADNP RSAD1 ELFN1 CLEC5A MTRR AK7 STX5 SERTAD4 DLG4 CENPO TFF3 TNP2 SIK2 STK10 TPRN CDH23 SYN3 ARMCX6 P2RY13 ARHGAP39 ASB16 TEP1 NPAS1 TMEM171 UNC5D CLSPN CHFR QTRT1 TXNDC16 NOL3 DAB2 MBLAC1 FCGR3A PLA2G4D TMEM130 ASAP1 UXS1 CBR1 SERPINB2 ITPR3 UBQLN1 BDH1 MANEA PPP1R10 BLOC1S5 TRIM7 RFX2 BPIFC PRSS12 RALGDS ADH6 ST8SIA4 C3AR1 COG7 CHRNG F13B YBEY PMPCA SDCBP BTBD10 PTPN12 ABCF1 UQCC2 SDE2 METTL1 XAF1 NDUFAF1 ZNF304 PDK4 SIRPA AMBP BSDC1 BMAL2 TEKTL1 ARID5A MOGAT2 MS4A7 DDX55 FAT3 SLIRP DLC1 PALMD LIPE BRAT1 TMEM204 CDH10 TOM1 LENG8 TMC2 WDR64 SLC11A1 CCDC51 FASTKD3 UHMK1 CRTC1 PCDHGC3 ITGA3 MCM3 HHIP ITGAD VNN1 ZFHX4 KCNA6 ZNF570 CTTNBP2NL NEDD1 LIFR NBAS PRLR NCOR1 OXNAD1 CD40 KLHL22 ZSCAN12 EFHB GLO1 ATAD5 CDSN PTPRC CLEC12B JMJD1C AGL MYOF MRPL21 TBL2 C1QL2 IQCK RBMXL2 CD63 QRFPR RNF186 TRPV6 ORC3 LARGE2 SIPA1L2 INSL3 IFT54 CDHR2 RSL1D1 MANBA PPFIA4 ZZEF1 GMPPB DNAJC24 ATG14 GARIN4 FLT1 LCMT1 LRIT1 MAGEA11 ELL3 ADRA1A SYNGR1 TM4SF20 IFT74 TUT1 DCP1B ASH1L UTRN OSBP2 OTOP3 CELSR3 ABCC3 RNF167 EML5 CD177 UBN1 DEUP1 PNMA2 SLC8A3 SLC22A31 DISP3 PRKAB2 ADAMTS8 PLEKHO2 NR3C2 SORCS3 GPC5 PTH2R ABCB9 SLC13A5 MTMR6 ERGIC2 GDI2 SFTPC TXNRD2 CDC42BPG BCLAF1 GPRC5A DSP ARHGAP29 ACP3 MYH10 ECT2

Column: srep19787-s4.xls-Table_S5b-Table_S5b_Breed-specific-nsSNP_containing_genes_in_QTL_regions
Caption: Supplementary Table S5
Genes (620): KRT81 DMRTA1 LGI4 KRT24 TM7SF3 ATP6V1H SLC1A7 ABCB9 FOXN1 MINDY2 ITPR3 CCDC97 BAHD1 PPP1R10 IPO8 ACP3 PILRA XPR1 MED25 CSRNP3 WDR45B MAGEA11 TMEM130 ZNF891 RAB3D LARGE2 ORC4 RUNDC3A NDRG1 SIRT1 SHQ1 SYCP3 MAP3K11 FRY POLR1A POLR1D TNC BMAL2 ADCY7 DDX55 TOB1 PINK1 APBB1 CTSA CARMIL1 CAPN1 PC NUDT7 NOX5 KRT85 YEATS2 QTRT1 NADSYN1 DAXX B3GNT6 OR4D5 MEPE ABCC3 IBSP SMN1 ADAMTS14 ACCS ITPKC MANEA LCMT1 CDC25B CHST14 MAD1L1 SERPINE1 EGFLAM MRPL45 PGAP3 FKBP5 KRT15 SLCO1A2 SCN9A HTR3C COQ10A PRODH2 ENDOU IRGQ PLEKHH3 RIC3 PAK2 PPP1R18 GUSB COX10 CACNB1 UPK1A DYRK1B DLEC1 LGALS4 RNF167 THNSL2 MAP4K3 NKG7 ZFYVE16 ZNF335 UBD ARPC3 INVS ZNF280B CNNM1 TRAFD1 TMEM33 PTPRQ COL17A1 BUD23 PNPT1 SIPA1L2 LAT2 TMEM98 FBXO17 RPTOR INTS1 LRRK1 TMEM117 ELP3 DCXR WDR64 SIL1 KLHL41 NCF4 BCL6 RDH16 TEX26 ANGPTL6 RRP8 SETD1A IRAG1 TMEM204 ZDHHC19 COG7 UNC13C CHFR DNAAF1 CD7 FKBPL FLT1 TDG ORC6 ZMYM5 C4A ST14 CD63 TBCCD1 RSAD1 CDH23 OXLD1 HEXD ASAP1 SLIT2 DNAH3 SORCS3 PLOD3 NRDC KRT75 TGM2 TUT1 BRD7 TBL2 NCAPG NDUFAF1 PDCD11 MBTPS1 DNASE2B MEPCE GNLY NWD1 SELPLG KRT32 DNAJC24 ITGAD FUS FGD3 NELL2 URB1 NOD2 TMEM61 MRPL21 PMEL SUCLG2 EPAS1 TRIM15 OSBP2 MTFR2 CSF2RB NFE2 TOM1 NEDD1 UTP18 HSPA14 FOXN4 PATJ RPF1 PLXNC1 EML6 KCNJ14 ACACB ZNF345 RBMXL2 POLR1B LASP1 SCO1 BORA ADAM9 PHRF1 DNAJC22 ELK3 ADH6 KRT73 CDHR5 SYN3 FGF5 FOXRED1 ADAT1 GAL3ST4 AMIGO2 HCN1 IFT27 LRRC47 SGCB TG ADCY6 OVGP1 SLC22A10 TRNT1 LRRD1 LOXL3 FYRD1 GNPTAB HRG CALHM2 AP3B1 TGS1 TRIM34 SPX SLC26A7 CATSPERT STAB2 DHX34 MMRN1 CCDC116 SMG9 CADPS2 GPD1 RIN1 TKFC ATP8B3 RNF43 EMID1 AQP9 CRH FOXN3 RBM43 PTPRB COX7A1 CYP3A4 ZFHX4 ENOPH1 TFEC PTPN12 MRPL1 EXT2 ASNSD1 DLG4 DOHH GDA LBP BHLHE41 MRC2 DMGDH ERI2 PKNOX2 OCSTAMP RTN4 KRT36 ETFDH XPNPEP1 SENP1 CUBN TBC1D17 H2BC21 JUP TFIP11 CYP4A11 MTMR10 IFT80 APOA4 MRPL23 KIRREL3 POLR2A ZNF804B LIFR CXCL2 VCAN MUS81 ADAM12 GABRR3 ZNF227 IL4I1 ASB15 PAK5 EPN3 KLHL11 BRAT1 PLA2R1 PANK4 COL5A3 ATAT1 AVPR1A CALN1 CYTIP SEC23IP BARD1 TMEM168 JAML CYP2B6 CLHC1 PRKAR2B GRM7 ALLC MIS18A PTPRR NMU HSPA12B METTL1 CDSN CAPN5 KCNH1 SERTAD4 NPAS1 MANBA VAPA AMBP MTR CD1E GH1 BSPRY C8A RNF183 SLA TTC4 MAVS SYTL2 ROBO4 POLE4 SAMD14 JAM2 ITGBL1 LARP4B SLC18A2 FAAP20 GARIN4 ZNF750 SEC31B MRPL37 STARD13 CD1A TBATA ZNF226 ZP4 RGS2 MROH7 ABCC5 PPARGC1A MYOF TMEM184A CGN ASB16 RBPJL CHL1 UQCC2 AMDHD1 VARS2 TYW1 KNG1 FAT3 ARHGAP31 ZSWIM1 NRDE2 GPR179 RDH8 DENND10 CLDND2 IL22 ALDH16A1 ERGIC2 FASTKD3 DHX8 NHLRC2 GAK EBI3 IL31RA LEMD3 GTF3C1 ZNF287 SAXO1 F2R WIPF1 NCR3 TRIM10 SLF2 UXS1 NR1H4 SMARCD1 RGS3 PMPCB APLP1 RMDN2 PLCE1 CFAP43 ELFN1 ASB3 CYP26A1 MTRR KCNH3 ALDH3A2 NAA25 CCDC91 SHROOM3 CEP162 GSTCD ADPRM RBAK FZD3 MMP9 LRRC17 TTPAL CINP CDC42BPG BSCL2 PCSK1 P2RY2 MBLAC1 HSDL2 TVP23B LNX2 RSPH3 CNTNAP3 IKBKE SLC16A7 KCNB2 DSP PRMT3 CDH10 ACOT8 IFNL1 SLC27A6 SPAG5 CD40 GALNT5 LIPE MATN1 NCOR1 HIP1 PHYHIPL SGPL1 CCNL1 DIP2B TTC21B OIP5 GNAS THUMPD2 MRPS18B SAG TUFT1 SCRN1 SUSD2 SDCBP TPK1 GALNTL6 HELB NR3C2 PYROXD1 PLEKHD1 TAPBP PPM1K BTBD10 NEIL1 RAB11FIP5 MICALL2 BPIFC CEACAM1 ITGA3 SLC47A2 NAALADL1 ABCF1 NMT1 TRPS1 SDR16C5 BDH1 PCYT1A TTC29 THAP9 ITGB7 FGF2 TEX10 DAB2 REST TAP2 TMSB4X LMBRD2 MAP1B HERC4 TARP CD177 URAD TNFRSF18 HDHD3 GPATCH4 TBCD IGSF8 ZNF570 SDAD1 PRKDC RPH3A CD151 SPTY2D1 BCLAF1 HTRA4 BLOC1S5 EME1 KRT82 TMCO5A USP44 IL4R SLC41A1 STX5 VPS52 MOGAT2 MRPL10 SEC14L4 MYH10 TBC1D31 SLC38A4 SMC4 BCDIN3D CTNNA1 SCOC RIPK1 IFT88 SETMAR PSAPL1 PES1 IQCK ALKBH5 IAPP WDR46 CDH9 PRLR HIF1AN EGR4 GSDMB ECT2 LIPA RPF2 RAP1GAP LIPM MRPS35 EML3 SETDB1 FN3K CD99 ABCA3 ADAMTS8 GALNT13 PEX1 AKAP6 PRKCI RASGEF1B KNTC1 DDRGK1 IRF7 ZKSCAN5 NPHS1 NOL9 GDF2 UPK3BL1 ANPEP FGD2 PLXDC2 ALDH1L2 RRP12 SMTN TMEM41B CMKLR1 SKIL PTX3 DYNC1H1 RBM20 CNTN1 C6 KRT80 ARHGAP20 RARS1 GSX2 CDK2 PANX3 NOL8 MRGPRF HRC TNP2 TXNDC16 ATIC PIDD1 ESPL1 MAP4K2 KRT72 CCDC137 CLEC12B STK38L KRT4 CPN2 OSM GCNT3 POLE HEATR4 ECE2 SI

Column: srep19787-s6.xls-Table_S7a-Table_S7a_Breed-specific-InDel_containing_genes_in_gayal
Caption: Supplementary Table S7
Genes (127): ST6GALNAC5 AFG2B TRIM34 HELB ZNF165 RANBP2 TEX9 NEMF TYMS TOMM40L CSRNP3 ERI2 TSEN2 CCT6A MYOZ1 GPD2 GOLGA4 CPOX EIF4EBP3 LAD1 CFAP97 CCKAR BZW1 RNASEH2B ST14 WDPCP GYPB PGM3 FAT1 TAS2R46 WDR73 GASK1B SCN5A PLCD3 LAMB3 HRC TGM1 HSD17B2 ATP6V0A2 LZTFL1 GARIN1A RASSF4 TMEM120A DOCK11 DMGDH GLYAT ANXA1 RNF32 HNMT NODAL CRTAC1 KIR3DL1 SCAF11 ZNF432 CPNE3 COPS6 ITGA9 SLC35F5 DEFB1 CDC73 CHI3L1 MTFR1 THAP9 CTSC TMPRSS2 HERC4 RBMX2 KCNH1 LBR OSBPL2 SIRPB1 PRP4K C1S PSTPIP2 ADAM19 CREB3L1 CD164L2 MGRN1 SRGAP1 ANKRD17 SLC39A13 MOB3C CATSPERT BASP1 HMGB2 PATJ MAPK4 WDR43 CLEC12A LAMP1 GCG TNFRSF18 ZNF227 AKR1B10 PLA2G7 IL21R IKBKG SEMA3C BTF3 BAZ1A CNDP1 PHGR1 TRIM21 HOXB4 PLAUR ESCO2 PPA1 ELAC2 USP47 CCDC106 PNMA8A FUT5 NPVF TTPA CD1B H2BC15 INTU BUD13 CNGB1 OBSCN CEBPZ SPAG8 GNG4 RNF207 ZSCAN16 ZNF280B APOL3

Column: srep19787-s6.xls-Table_S7b-Table_S7b_Breed-specific-InDel_containing_genes_in_QTL_regions
Caption: Supplementary Table S7
Genes (59): CCT6A KCNH1 DEFB1 THAP9 SCAF11 RNF207 GPD2 ERI2 APOL3 BUD13 CATSPERT PSTPIP2 CPOX SLC39A13 GASK1B MTFR1 PNMA8A SRGAP1 BTF3 ESCO2 GCG TTPA CSRNP3 LZTFL1 CCKAR CLEC12A COPS6 USP47 ANKRD17 ST14 RNF32 IL21R ANXA1 HRC HERC4 PLAUR ZNF432 TNFRSF18 CEBPZ TRIM34 PHGR1 LAD1 PLCD3 TMEM120A PATJ ATP6V0A2 ZNF227 HOXB4 RANBP2 HELB CD1B MOB3C CRTAC1 BAZ1A ZNF280B TRIM21 CDC73 ELAC2 DMGDH

Column: srep19787-s6.xls-Table_S7c-Unnamed_6
Caption: Supplementary Table S7
Genes (76): APOL3 CHI3L1 SIRPB1 DMGDH CDC73 CPOX CCT6A AKR1B10 BASP1 CCKAR RBMX2 CRTAC1 TEX9 TOMM40L WDR73 TAS2R46 PNMA8A PLAUR HMGB2 ZSCAN16 MGRN1 FUT5 ITGA9 NPVF SLC39A13 IKBKG HELB CATSPERT IL21R CSRNP3 KCNH1 ZNF165 HSD17B2 TRIM21 H2BC15 RNF32 CD1B GCG OSBPL2 RNASEH2B ERI2 CPNE3 GLYAT CCDC106 GASK1B LAMB3 EIF4EBP3 CREB3L1 LZTFL1 HRC PRP4K CNDP1 ZNF432 MTFR1 THAP9 PLCD3 GYPB DEFB1 ZNF280B WDPCP PHGR1 TGM1 MOB3C ZNF227 CNGB1 TYMS AFG2B MAPK4 ANKRD17 ST14 CD164L2 FAT1 CLEC12A RASSF4 NODAL TNFRSF18

Column: srep19787-s5.xls-Table_S6a-Table_S6a_Breed-specific-nsSNP_containing_genes_in_JBC
Caption: Supplementary Table S6
Genes (1272): TFF2 GZMB LRRK2 ROBO4 STIL SLAMF7 JMJD6 TG PLEKHB2 VPS33A BCL3 GASK1B IL22RA1 VMAC SPATA22 PROKR1 FDX2 GCC2 UCHL1 EYA2 NOSTRIN FAM124B GRTP1 TLR7 ASH1L NRP1 THEMIS DYNC2I2 PLA2R1 ALKBH8 EXOC2 FANCL GSTM1 PLA2G2E ATF6B GPA33 SACK1D SLC35F3 IHO1 PROK1 ERICH5 KMO ADRA2B ABCC6 LIG3 RBM28 NEDD9 MRPS27 MROH1 MPV17 KRTAP9-1 ACAT2 EME1 GABBR1 SLC5A1 LARS1 EMCN NUBP2 MGME1 SNRNP40 RBM17 KARS1 EIF3A PLA2G2F DNM1L OR4D9 INPP5D AHCTF1 DQX1 KCTD4 NOL3 TMEM89 PRG4 ST7L CCDC149 BMAL2 VRK2 PLA2G7 WTAP AP1AR SYNE2 GDI2 C1QB CSNK2B ARHGEF5 GBGT1 NOL8 ATP5PD IPO4 RGS18 ELMO3 SERPINB2 CRH LAMB2 REST WDR54 ZYG11A POLR3A MOCOS CD209 FAIM2 ECT2L NR2E3 EFHC1 FCHSD1 MYRFL TBC1D14 SCRG1 KIF2B SMPD3 ANKS4B MAP4 GBP6 PLCB1 ECD DPP8 STARD3 PRR5L POLR3D EEF1B2 GRM1 FBXO48 SND1 TP53RK RNASE3 CLRN2 SLC2A10 CD8A AFAP1L2 PKIG BCS1L MEF2B GIMAP5 NAPB ADCY7 SNX19 EPHX3 MAX UMPS DOK2 ARHGAP24 DNTT JCHAIN LY75 AMDHD1 CEP97 KRTAP10-2 DUSP22 MRTFB MASTL SLC25A48 CHTF18 LYST ITGB6 IL4R NOA1 PSMC3IP CLIP1 TBC1D9B ZKSCAN2 CCDC85C PRKN SIVA1 SULT1C3 PEX2 SDHC NAGPA CRYGC PLAUR DUSP11 PSIP1 SLC7A14 AHCY PRMT9 FREM1 TMEM176A DNASE1L2 CYP4A11 NOX3 EML4 SCGN TARP UNC5B PCSK1 SLC39A12 UTRN NCSTN ALLC SMAD4 GGCT WDR53 OIT3 CRYGD MTFMT FBXW7 GARIN1A CARMIL3 STAB2 TCP11L2 UFM1 LGSN CIST1 SLK ARHGAP1 S100A16 RNLS ACAD9 AMH OTOP3 MAP4K3 ADGRG7 MDP1 VPS36 B4GALT4 WDR77 ZCCHC8 CPNE7 FAM161B IGSF9 EIF2AK2 CREBBP RPS6KL1 RMND1 ZZEF1 C2CD2 SH3GLB2 EVC CAMSAP3 APBA2 GTPBP4 EPHA10 COG8 GPRIN2 DNAH3 ACSS3 EIF2B4 CCR4 ATG4C STAMBP GAPDH DOCK10 LY96 GUCY2C IGSF5 NCF4 ASCC2 SNX7 CFTR TMEM253 SULF2 WSCD1 DDN ZNF74 RNF121 SLC5A9 ZNF398 A4GNT UBD SIRT1 ZNF667 TMEM171 USH2A POLK RASEF BLNK AEBP2 RPAP1 AP5Z1 PACRG BTBD17 URB2 N4BP1 MPHOSPH9 DNAAF1 DNMT1 GGT1 CD99 CLN3 ZFYVE26 DCBLD2 GYPB RFX7 MRPS5 GJB5 SCO2 ORC5 MDN1 NUCB2 SLC13A3 YTHDF1 ZNF691 PHLPP2 GAS2L2 OSBPL3 MRPS11 NECAB2 ATP5PB FAT3 AKAP6 NUP205 SAMD9 PPT1 TPST1 DDX52 NOTCH4 ASMTL KIZ SLC12A9 RNASEH2B DCTN1 MYO1D TRIO EIF2A DNAJC10 BRAT1 GDF2 VAT1L NDUFA5 MYO6 LSAMP POGLUT1 EMILIN2 ZSCAN30 TRPS1 TDRD3 SLC9B2 MEGF10 ENDOU ZNF555 FIGNL1 DARS2 CLEC3A TNFRSF1A RABEP2 ABCA12 CDCA8 ESYT1 SPON2 PYGL EPO CLVS1 TAS2R16 CBFB PI3 FUT5 MRPS18C ATP1B4 PPFIA4 ZNF277 LRRC1 SERPINB10 ATG2B TLR4 EPN3 EML5 MTBP NMUR2 SMCO1 ZFAND2B SPTAN1 LRIG3 NFATC1 CPQ PAX6 DOCK9 LIFR SLC7A6OS CFAP97 TIPARP CKAP2 NDUFAF1 CTNND1 ZNF462 LYPD4 PRMT5 MTFR2 IL31RA EDNRB USP47 TCF3 CRCP ARSK STK3 GOLM1 ZNF830 THAP10 LRRC24 MOCS2 ATP6V0A2 ZNF345 PTMA ZNF554 NKD1 NOP56 KIF9 MKLN1 GARIN4 MORN3 SACM1L ATAD5 APPL2 BBS7 CELSR3 MTMR4 C2 GPR179 DBF4 NIFK BCAS1 PCDHGB4 LY9 ICAM3 EXO5 FASTK USP45 LYRM9 MRPL44 NXPE4 AOC3 ABCF3 RBPMS TMF1 OPN1SW LEP EDEM3 ZNF329 TRIM17 KLRC2 TJAP1 QTRT2 CPSF2 KCTD5 TNN METTL2B ARHGAP39 AADAC TAB2 NTN5 DOCK7 PTH1R LAMP3 PGK2 CHST3 CCHCR1 CDH7 MPHOSPH10 PLA2G4B PTPRZ1 ANPEP CD80 RGP1 EPB41L4A DNAI3 CACNA1G IVL PLG NDUFS2 UBN1 SCML2 NT5DC1 SLC5A11 EIF2AK3 TMEM44 MBLAC1 MAGEE2 CNOT10 KLHL12 CEACAM1 SAMD13 NR2C1 MICU3 ECHDC2 PDGFRB GALNT4 TSC22D2 STOM CCDC13 GUCY1A2 SOX5 HACL1 PLA2G4F SPEG FCGR1A VPS37A TMEM260 OTOP2 CDKL2 CLSTN3 PANX3 ALDH16A1 RITA1 TTF2 CACNA2D1 NMNAT1 KIF5C RPS6KB2 SLC12A5 CARD14 SPSB2 BPIFA1 MYOC ASB5 GOLM2 VSIG1 COL15A1 PRKDC CD1A NDUFC1 SHROOM3 CHI3L1 KCNH2 FBXL8 SRA1 HDDC3 SLC30A5 ALDOB NCKIPSD SIRPB1 GRXCR2 LRCH4 ARMCX2 APLP1 FNDC3B ERAP1 PTCD3 NHSL1 CIAO3 GGT6 INHBC TAPBP TMEM132A CD320 ANXA7 DET1 ZNF395 SYNDIG1L HRH1 DZIP3 CBS GGTA1 DCAF6 METTL21A MYOF HPS5 PAPOLB ERICH2 MTR TTLL2 RHBDL2 ZUP1 PALMD AKR1B10 DHX37 STON2 DNAJC13 AACS SAYSD1 ABCG2 URGCP ANKRD50 TNFSF12 CRNN MANBA MTUS1 ERLEC1 WDFY4 ZNF592 CAST EPCAM XPNPEP3 LTB4R NPAS2 RBL2 CAMTA2 ATAD2B TIMMDC1 RNASE1 CLSPN SYT10 ABRAXAS1 GPR85 CUBN UTS2R FCGR2B TYRP1 UBA7 ZEB1 ABHD5 SPOCK2 MAP3K6 MARF1 RRP12 IL10RB DDI1 OXTR CCDC137 PNMA8A RBBP9 MRPS22 HDGFL1 LRP12 ZBTB32 CLYBL ZNFX1 ACAD10 LPP ZBTB40 ATAD3A FANCA TMEM184A ZSCAN26 FUCA2 CCDC88C GADL1 SSC4D LIG1 SPTLC1 CLHC1 C8B TGM5 TRIM32 BARD1 BCAM TENM1 F2 KPTN TAP1 IFNLR1 GORAB DNMBP DIS3L2 CDSN SCRN2 PROCA1 XRCC2 HDHD5 FOXO3 PRKCI PRSS37 ZCCHC4 CHFR GJC2 MTIF2 MTERF3 EIF3E CMTM2 CAPN5 RRP36 PRSS16 NME8 TMEM51 VSIG8 RNF43 KCND2 TMEM242 NRAP PUS7L PCDHB11 SLC37A3 FAAH TBC1D12 SASS6 KRT18 COL11A2 SLC6A9 RPAP2 UNC13B LDLRAD1 BLTP3B SLC30A10 GTF3A SIPA1L2 AGPAT4 THUMPD2 BAZ2B NR1I3 KRT36 HELB INTU RBM20 TSEN54 RGSL1 CLEC12B ABCG5 BTNL2 GRIN2B KRT74 KIF22 FOXA1 GCC1 LMBRD2 PLCL1 P4HA2 ADGRF1 BMP3 EEF2KMT UTP6 LOXL3 CHPF2 DYSF DIMT1 PLEKHG1 CIPC MRPL46 STPG1 SLC36A2 PGAP3 EPRS1 SV2B RSAD1 HEATR6 XAF1 CHGB WDR41 MICALL1 TMEM247 TPRN WDR7 C1GALT1C1 UNC13C TTC3 SPMIP9 MCM3AP THNSL2 FAM168A NUDT14 YEATS2 RSRC1 PDCD11 KRT85 CSF1 EIF1AD MPP3 CEBPZ TUBGCP2 FAM149A DDX24 LGR5 WDHD1 GSTO1 SPATA3 SLC26A7 CCL5 RNASEL AVPR1A INPP5E FGF5 PIKFYVE TXNDC11 WBP4 ITIH5 RASSF7 CUX2 SLC14A1 PDLIM4 PRXL2A PID1 DCAKD IDI1 CDKL1 TRIM15 ADCK2 ANKRD17 PLEKHM3 RCSD1 ARHGAP20 ACLY SLC27A6 CBLC RBBP5 NPHP1 NCK1 CCDC59 RHNO1 FASTKD1 TXNDC16 TARS3 GLB1 RIC3 KRT7 TLR1 CCT2 ANKRD34C OVGP1 ARFGEF1 CD46 SBF2 SULT1C4 NGFR KIF27 PLA2G2A PPIF POLR1A CCT8 PARP1 ICAM1 TKFC GTPBP2 CAMSAP1 JAML TTC22 UFL1 NAGLU PLIN1 SLC52A2 USP44 HSPBAP1 LRWD1 TMEM125 STK36 PTPRC HDHD3 FBXO10 MACF1 ASNSD1 APP SPTBN4 PATJ SMG9 WRAP53 MTRR PROM1 MSH3 LEPR MINDY4 HPSE CRX PTX3 DPPA4 RPS6KA2 APOA1 ADCY3 SLC28A1 HERC2 TMEM17 ANGPTL6 IL21R ARMC9 HMGXB4 EXOC3 CSGALNACT1 CIB3 TSPYL1 BDKRB2 TPK1 ZNF609 ARHGAP10 CD163L1 ESPNL SERPINI2 AP3M1 UEVLD MYT1 PES1 SUGT1 DSEL QDPR OR4X1 BOLA1 CCDC39 EGFLAM EGR4 AQP11 ELOA FUCA1 GUCY1A1 LRRC66 HAVCR2 PAM FSCB MRPL55 GHITM CTSF DSC1 IFI27 LRAT SLC22A10 NOP10 ADAP1 CD59 NBEAL1 ZDHHC4 TIMM50 CDK5RAP3 KCNJ14 TENT4A S100Z CYP2E1 MC1R PRP4K NFKBIZ LIPA DLEC1 TEX14 HSPA13 MED6 MCM6 CLEC14A FETUB SLC5A8 MYO1A RNF112 PGM2L1 COPB1 STON1 PTGES2 SLC2A12 UBQLN3 KRT6B KRT75 DBNL ANKRD33B NLRP9 NOP53 TRAPPC12 LAMB3 CPA1 PDYN RAB11FIP2 TMPPE COA4 HNRNPA1 TDRKH HPD SCG3 VWF EXOC3L1 PSRC1 UTP25 POM121L2 MLXIPL THBS2 PRRG4 ALPK2 YTHDF3 SIGIRR POP1 SFTA2 SLC39A10 ITLN2 RAD51 RAD50 DRC7 MS4A8 BCL7B LBR ENPP5 GAA SIRPA CD101 PTCRA WWTR1 TNC PAMR1 SETD5 PTGIS ZNF582 KRT4 PIAS3 IAPP HOXB4 FAHD2A ABCC8 CCR6 AGT SRGAP3 WASL BRF2 PTPRG VIPAS39 C4A BOD1L1 CNGA1 ETV3L CAMK1G SLC1A6 SPTBN5 MRPS24 LANCL2 C1R SPICE1 UGT2B10 TDP2 DLC1 PIGT SERPINB7 SGSM1 NUP155 SPATA6L SLC4A3 MBL2 RFC5 ASPM ALDH5A1 LRRIQ1 GIMAP4 APTX PLEKHA3 RNASE6 NLRP5 BANF2 SERF1A BFAR GSTA3 RBBP8 OXNAD1 TAGAP MFF TECR KCNE2 ARHGEF10L SNAPC3 ZNF599 RNASEH1 QSER1 KCNA4 SERGEF AKR1C4 TYR TC2N BPIFC OOEP PHRF1 ALKBH4 PEX1 CSTF2T MYO19 PHYHD1 SLC66A1 CSPP1 ERAP2 ARFGEF2 CORO1B C2CD3 HMCN1 RNF32 HSDL2 PPAT PM20D1 LUZP2 SGCB OSMR KANK4 ZNF226 EPHA1 MBD4 MSTO1 TPCN2 CLDN8 AGXT2 OPRK1 LMNB2 VCAN MACROD2 GBP4 TAF9B BUD13 KCTD19 SULT1B1 COQ2 TAT POC5 LMO4 ZNF45 BLOC1S5 ZNF789 CEBPG DSG2 CNGA3 FABP4 HK3 CFAP100 ZNF227 SNX4 RLF OBSCN B3GALNT2 ZNF596 BOC EMG1 SEC14L5 AFG1L ZFP2 TRIM10 NRG3 TNMD VCAM1 EXTL1 CCT5 CDK4 SGK2 GTPBP10 UPK3BL1 HIF3A NEK3 CCDC70 PLEKHO2 OR12D2 TMEM215 TPGS2 ARPIN BASP1 TNFRSF6B RPS6KC1 GLRX2 NSG1 PTRH2 SYT15 DRC1 ORC6 MAP3K5 LGI4 SAXO4 DENND2D ANAPC5 HGF SFSWAP PXMP2 RCBTB2 ATAT1 MYL3 SPAG17 IRGQ CARD6 XTBD1 MRPS34 RBMX2 MATR3 PNPLA2 HNRNPM LACC1 TRAT1 MBOAT4 GOLGA2 L3HYPDH PDGFRL PRG3 MDK GPLD1 IQCB1 LRRC4 ELAC2 TBCCD1 DNAH7 MAP1S PDLIM3 NWD1 POLA1 AANAT FLNB ATMIN SNRPA CCR8 NDN SNX10 TRUB2 AKAP8 PTPRU HEMGN RIPOR2 LCP2 LMBRD1 PIK3C2G ZNF862 FPGS APLF ZNF677 TGFBRAP1 ZNF445 KNOP1 IGSF3 BAZ1B DAGLB AJAP1 CD4 CHRNA5 STX4 MCOLN3 CDHR2 ACR IL36R GLDC LEMD2 PPP1R3F MAMDC4 ARHGEF26 QRFPR RBSN CEP120 DDHD1 MYEF2 BPNT1 TSGA10IP TECTB PTPRQ PHGR1 SLC16A14 USP8 TNIP2 ABCA4 ANXA9 GMPPA GALNT15 NET1 DDR1 SLC25A47 CD38 XDH ABHD17A TOM1L1 ABCA9 IFITM3 PI16 TRIM6 AFM LLPH RIOK2 CDH12 F5 ABHD8 SLC33A2 METRN FEN1 TNK2 SPINK5 MAN2A2 B3GNT6 ADAMTS12 GABRG2 SLAMF9 INS ZMYM1 KRTAP11-1 HILPDA DIAPH3 TM2D1 TMPRSS15 MVK ZFAND2A SLC4A7 FBXO7 LYN ZNF750 SLC46A1 GIMAP7 CREG1 FUT1 ECHDC1 SNX25 ITPRID2 NDUFS1 CC2D1A POLB HEPHL1 PLS1 CES4A FABP6 LAD1 DZANK1 STAP1 RNF25 PLCE1 MRPS26 TMEM63A ZNF423 CALHM2 FRMD4B IFRD1 TBL1XR1 NID1 ODF4 FAM111B
